Paper: PMC13815348 (part 2 of 2)
Gene lists read by software from the paper's tables and supplementary files (Rummagene). Names were converted to human gene symbols, whatever the organism studied; row order is not kept.

Column: JCSM-17-e70433-s001.pdf-112-MDM2
Genes (46): AHR, ANGPTL5, ANKFN1, ASTN1, ATP5PO, BCAS4, C12orf75, CAMK1D, CCDC170, CEP126, CRACD, DACT1, E2F6, EDIL3, ELOVL5, ERC1, FAM13A, FAM181B, FCRLA, FSHR, GNG2, HAVCR2, HUNK, INPP4B, KIF5C, KLHL8, LRATD1, MAML2, MGAT5, NRIP1, NRXN3, NYAP2, PCDH9, PLEKHG7, PTH2R, RAD51B, ROBO1, RXFP2, SLC15A5, SLC39A11, SLMAP, TASP1, TMEM178B, TMX3, WWOX, ZBTB20

Column: JCSM-17-e70433-s001.pdf-113-ADAMTS5
Genes (46): ABCC9, ADAMTSL1, ADGRV1, CCDC185, CCDC85A, CLEC3B, COL3A1, CYP26B1, DIO3, EDAR, EXOC1L, GAREM1, GLIS3, GLRA3, GNAI1, HEMK2, ICMT, IGFBP7, IQCM, KLF5, LBH, LPIN2, LRRC7, LURAP1L, NAF1, NID2, NXNL2, OGFRL1, OPTC, PHF14, PTPRG, RAB27B, RAD21, RAD51, SGCZ, SLC14A2, SPRY2, SPTBN1, TBXT, TEX29, THBS2, TIAM1, TRPS1, VPS4B, ZBTB7C, ZNF385B

Column: JCSM-17-e70433-s001.pdf-114-SLC40A1
Genes (46): ANAPC1, ARHGAP20, BCHE, BRINP1, CHST3, CITED2, COL22A1, COL4A2, CSMD1, DUSP6, EXD2, FMOD, FRMD3, GLIS3, GOLIM4, GORAB, HEPACAM, ICA1, ITPRID2, MYLK, NCKAP5, NDRG1, NXNL2, PLOD2, PPARGC1A, PRELID2, PRNP, PSD3, PTPRS, PTPRT, RAB11FIP4, RNLS, SASH1, SCRN1, SKOR1, SLC35F1, SMIM3, SOX11, TG, TLN2, TMBIM4, TMEM132B, TOX2, TRIB1, UBE2E2, ZNF385D

Column: JCSM-17-e70433-s001.pdf-115-ELAPOR2
Genes (47): ABLIM1, ADTRP, AHR, AKR1D1, ANAPC13, BBS10, BMP2K, BNC2, BTBD9, CACHD1, CALN1, CDH11, CEBPG, CLSTN2, CNGB1, DOCK9, EPB41L2, FGF20, HAS2, HECW2, ITIH5, KCNMB2, LAMA2, LAMC2, LIPA, LSAMP, LVRN, MAD2L1, MAML2, MC4R, MCHR2, MGST1, NIFK, NNMT, NOG, PALM2AKAP2, PIK3CB, PKD1L1, PTBP2, RGL1, ROBO2, SESTD1, SH2D1B, SLC18A1, TTLL7, ZIC1, ZMYM5

Column: JCSM-17-e70433-s001.pdf-116-RTN4IP1
Genes (47): ACSL1, ADRA2A, AKR1C1, ALPL, ANKRD46, ANKRD55, AQR, ATP6V0D2, C10orf90, C11orf86, CBLB, CD47, CXCL12, DMBX1, EGFL6, F11R, FAM110B, FIGN, FLRT2, GRAMD2B, GRIN2B, IL20RA, LNPK, LPIN1, MCHR2, MTR, MTX2, NHEJ1, OPN3, PDE4B, PDE8B, PICALM, PIK3R1, RFC3, RGPD4, SCN8A, SLC6A5, SOX11, ST8SIA2, TBX18, TFDP2, THRB, TIAM2, TLR4, VGLL3, VWA8, ZP4

Column: JCSM-17-e70433-s001.pdf-117-RAB9B
Genes (47): ACSL1, ADAMTSL1, ADRA2C, AIRIM, ALPL, ANXA1, ATG10, ATP12A, C12orf60, C9orf152, CD36, CD44, CDK19, CEBPG, CITED2, CSMD1, CTSC, DCBLD2, EFR3A, ELMOD3, ERRFI1, FGF16, GLI3, GPR135, GREB1L, KLF4, MMP20, NRXN3, P3H2, PAG1, PALS2, PIK3R1, PLCXD2, PRLR, RAD51B, RAP2A, SARAF, SLCO2B1, SMIM36, SNX29, SSPN, TIPE3, TRAF6, TTC39C, TTC6, TXNL1, TXNL4A

Column: JCSM-17-e70433-s001.pdf-118-DST
Genes (47): ABLIM1, ADH1B, AGMO, BMP5, CDH11, CLXN, CSF1, DCLK1, DLC1, DLG2, DOCK9, EBF1, EFEMP1, EYA2, FAM107B, FCRL5, FSIP1, GABRE, GPR26, HS3ST1, IL16, L3MBTL4, LDB2, LHFPL6, MAB21L3, MARCKS, NUDT4, PLD1, PLXNA4, POR, PRKAG2, PRKD1, PRUNE2, PTPRF, RALYL, RHOB, ROBO1, SCG3, SLC35G2, STK32B, TBC1D2B, TGFBR3, TMEM132C, UBE2E2, VAPA, WDFY2, WDFY3

Column: JCSM-17-e70433-s001.pdf-119-SLC28A3
Genes (47): ACIN1, ADAMTS6, ADGRV1, ANTXR2, C12orf56, CAB39L, CLDN23, COL4A2, CRLS1, CTTNBP2NL, DENND2D, DMRT2, EDARADD, EFR3A, FOXO1, GRID2, HECA, HNMT, IRX1, KIF5B, KRT32, MAGI1, MANEA, MN1, MSTO1, MTARC2, NOVA1, NPTN, PCSK5, PDGFD, PLCXD2, POU3F3, PRKCA, RAB3GAP2, RAP1GAP2, SLC18A1, SLC39A11, SNX9, SOX9, SPATA18, SQOR, TES, TMPRSS2, TPRG1, TSHZ3, XKR4, XKR6

Column: JCSM-17-e70433-s001.pdf-120-TRPV3
Genes (45): ACTBL2, ADAM12, ADGRV1, AMPD3, ANKRD55, ASAP1, ATF7IP, CACUL1, DHCR7, DPP6, DUSP26, EOMES, FAM135B, FSTL5, GNG12, HACL1, LRRC63, MAP3K4, NPVF, NUP50, PCDH18, PECAM1, PLPP3, PPP2R5A, PPP3CA, PRICKLE2, PRKACB, PTPRR, RAI14, RSL1D1, RTN4, SEMA3C, SGCD, STAT4, TCF7L2, TMEM212, TMEM267, TMEM67, TNS3, TRAF1, TRPM3, TYRP1, VAPA, VPS13C, ZNF462

Column: JCSM-17-e70433-s001.pdf-121-IGSF5
Genes (46): ADAMTS3, ASAP2, BMP5, BNC1, CAST, CDH8, CENPP, CPEB4, CPM, CUBN, DOK5, DUSP22, EMP1, ETV3L, FAM234B, FRMD4A, HDGFL1, INTU, KCNMB2, KIF25, LGMN, MED13L, MGMT, MSH3, NEDD4L, NOX4, NPAS3, PAM, PANX1, PCSK5, PDGFD, PLAAT5, PRDM5, RALYL, SCYGR5, SERPINI1, SLC39A11, SLC44A1, SLITRK6, SOX5, TBX4, THADA, TNFRSF21, UNC5D, WDFY2, ZPLD1

Column: JCSM-17-e70433-s001.pdf-122-DHODH
Genes (47): ANK2, BACH1, C18orf63, CDH6, CHEK2, COL12A1, DMRT2, DPYSL2, DUSP10, ECE1, ENOX1, FCGR1A, FER, FRMD5, GAB4, GRIN2A, GYG2, IRX6, KCNMB2, KLF6, MB21D2, MYLK, MYOZ2, NAALADL2, NCOA2, NDRG1, NKX6-1, NOVA1, NXPH2, PCSK5, PDE1A, PDE4B, PTPRD, PTPRM, PUM2, SEC61G, SH3BP5, SLC14A2, SLC38A1, SPART, STX11, TGFBR2, TRIM6, TSHZ2, UQCRFS1, ZNF32, ZNRF1

Column: JCSM-17-e70433-s001.pdf-123-PSAT1
Genes (47): ACAD11, ACTBL2, AKNA, BACH2, BMPER, C17orf58, CDK6, CHIC1, CMTM4, COL12A1, DPYSL2, DUS4L-BCAP29, FAM110B, FAM9C, FRS2, H2BC13, HDGFL1, HS6ST3, IGF1R, IL1RAP, IQCM, IRS2, ITPR2, KIF26B, KTN1, LRRC1, LTBP1, LVRN, MED13L, NDFIP1, NTN4, OGFRL1, PEMT, PLEKHB2, RASAL1, SH3D19, SLC8A1, SLC9A9, SNTB2, SNX16, SNX18, TBC1D30, TNFRSF21, TOMM20, TRIM38, TTC33, UQCRHL

Column: JCSM-17-e70433-s001.pdf-124-BCKDHB
Genes (46): CCDC69, CCDC88C, CLMN, COL3A1, CYP4B1, DCLK1, DPPA4, ECHDC1, EXOG, FBLN2, FOXD2, GALNT13, GEMIN5, H3Y1, HS3ST5, IGFBP7, ITIH5, KCNH5, LPP, MALRD1, MMP1, MSC, MTAP, NRXN1, POLI, PTPRJ, RAD51B, RALYL, RASA3, RGS3, RHBDD1, RNF32, RYBP, SGCG, SHROOM3, SLC14A2, SND1, SPAG17, STARD8, STEAP1, TAF2, TCF4, TEX44, TMEM132C, TNC, TRIM27

Column: JCSM-17-e70433-s001.pdf-125-FMNL2
Genes (46): ABCA8, ABLIM1, AKR1E2, CAVIN2, CDH4, CDKN2C, COTL1, CRIPT, DEPDC1, ERAP2, FRG1, GABRB3, H2BC13, HRH1, ITIH5, JAK1, KCND2, KLF4, KSR2, LGALSL, LRTM3, MAML3, MGAT5, MKNK1, NCOA7, NEDD9, NKX2-3, OR9Q1, PCNX1, PDGFD, PPP4R2, PTGFR, PTPRD, RAD51B, RASGEF1B, REG4, RFTN2, SH2D4A, SHLD1, SMOC2, SPRY4, TGFBR2, TSLIG3B, TSPAN2, TYW1B, ZFR

Column: JCSM-17-e70433-s001.pdf-126-ATP1B1
Genes (46): ADAMTS6, AFF3, AMOTL2, ANKRD44, ARHGAP26, ARHGEF12, CALB2, CDH11, CDH2, CLIC6, COL3A1, CSMD2, CTAGE1, CTNNA3, DCLK2, DPP6, ENC1, FGF1, GAS1, GPR55, IQCM, JCAD, LTBP1, LYN, METTL4, MYLK, NAV3, NDST1, NYAP2, PKD2L1, PLPP1, PPM1H, PSAT1, RBPMS, RMI2, SLC25A24, SLC4A7, SLC7A11, TINCR, TPBG, TTPAL, UAP1, USH2A, USP25, XPNPEP1, ZNF236

Column: JCSM-17-e70433-s001.pdf-127-HILPDA
Genes (46): ADD3, ANKRD55, ARHGAP10, ARHGEF26, ARMC2, CAMK2D, CD47, CERS4, CLINT1, COPB1, CSTF3, CTLA4, CWC27, EBF1, ERBIN, FOXI1, FRMD4A, GALNT12, GALNT15, GRHL2, HNRNPA1L3, KLF6, LINGO2, LIPE, METTL4, MTR, PDE1A, PIK3R1, PRKX, RTTN, SERPINA12, SLC39A11, SNRPB2, SOX11, SRGAP1, ST8SIA1, STOX2, TGFBR2, TGFBR3, THBS1, TLR1, TMEM176B, TMEM254, TNFRSF21, TNS3, VGLL3

Column: JCSM-17-e70433-s001.pdf-128-CUBN
Genes (47): ACVR1, ADAMTS5, API5, BBX, C14orf132, CACNG2, CEP128, COL5A2, CRACDL, DDR2, EDIL3, ELF5, EYA4, FANCL, FAT4, FN1, GALNT17, GLRA3, ITGAV, ITIH2, ITM2B, KCND2, LRCH1, MMADHC, NALF1, NALF2, NEGR1, PARD3B, PIK3R1, PJA1, PLCH1, PRICKLE2, PRUNE2, PTPRM, PTPRU, RTN4IP1, SESTD1, SLC28A3, SLC9C2, SNX18, SPATA31D1, SPINK2, SPOCK1, TRIM42, WASF3, WWOX, ZNF280D

Column: JCSM-17-e70433-s001.pdf-129-SLC9A9
Genes (47): ABHD5, ABI3BP, ADAMTS15, AIM2, ALG14, ANKRD46, AP2B1, APBB1IP, CAPN2, CASP4, CASQ2, CEP57L1, COL3A1, CPAMD8, DSEL, DST, DTNA, EMILIN2, FLRT2, HIVEP3, LIN7A, LPP, LVRN, METAP2, NIPAL1, NRG3, PLSCR4, RAB6C, ROCK1, RPIA, SALL1, SEMA3D, SESTD1, SH3GLB1, SLC19A3, SMIM38, SMOC1, SND1, STC1, STXBP6, TLE4, TMEM44, TRIQK, TSPAN2, USP12, WDR75, ZNHIT6

Column: JCSM-17-e70433-s001.pdf-130-CBLB
Genes (47): ADGRL3, AKR1E2, ANGPT1, CCDC192, CD38, CTNNB1, CYP4B1, DSEL, DUXA, DZANK1, EXOSC9, FAM171A1, FRMD4B, FZD8, GALNT10, GEM, GMPS, GPAM, GPR88, HDAC11, HEPHL1, IL16, KRT86, MOCS2, MSRB3, MTHFD1L, MYO1B, MYOF, NHS, PDK4, PHACTR2, PI4KB, PRKAG2, PRKCH, PTPRA, PXYLP1, RAB3GAP2, RAPGEF4, RPS23, SCCPDH, TGFBR2, TMEM178B, UAP1, UMODL1, UQCRFS1, UTRN, ZSWIM6

Column: JCSM-17-e70433-s001.pdf-131-KYNU
Genes (47): ADAMTSL1, AFF3, ANG, ARPP21, AUH, BACH2, BCAS1, BCOR, CD36, CERS6, CMIP, CPO, CSNK1A1L, DIO2, DIPK2B, DNM3, ELAC2, EPS8, FAM184A, FRY, GFOD1, GPC6, IFNAR2, LY86, MCUR1, METTL8, MRPS6, NNMT, PKD2, PPARG, SASH1, SESTD1, SFRP2, SGPP2, SLX4IP, SMC5, SYN3, TBCEL-TECTA, TBX15, TMEM72, TMTC1, TNP1, TPST1, TSEN2, TSPAN14, VEGFC, WDPCP

Column: JCSM-17-e70433-s001.pdf-132-JAKMIP2
Genes (47): ACCSL, ACVR2A, AKAP13, ANKFN1, ARHGAP15, BBX, C12orf71, CDKL4, CELF2, COL12A1, CRMP1, CSMD1, DET1, DIO2, EGFR, EXOG, EZH1, GATB, HSF2, IQCM, KLRK1, LUM, MAN2A1, METTL14, MYO9B, NID1, NUF2, PITRM1, PLEK, PPAT, PRKCH, SDK2, SLC22A23, SLC23A2, SLC35B3, SLIT2, TANC2, TBL1XR1, TOX, TOX3, TPRG1, TWIST2, UAP1, ZC3H6, ZEB2, ZFHX3, ZNF32

Column: JCSM-17-e70433-s001.pdf-133-MMAA
Genes (47): ACVR1, ADRA1A, ANK2, ATP6V0D2, ATP8B1, BACH1, C1orf21, CDH11, COL19A1, DIO3, DNER, DST, EDNRB, EHD2, FAM184A, GRAMD2B, IRS2, KCNA2, KDR, KIF13A, KRT8, MAB21L3, MAMLD1, MAST4, MREG, OR52M1, PALM2AKAP2, PKD2, PRICKLE2, PXK, RBMS3, REEP1, RFC3, RFTN2, ROR2, SEMA3D, SGO1, SIPA1L1, SLC6A2, SYT4, TENM3, TMEM132B, TNFAIP8, TWIST2, VRK1, XPNPEP2, ZNF365

Column: JCSM-17-e70433-s001.pdf-134-PREX2
Genes (47): BANK1, BCL11A, C19orf81, CD36, CMTM4, CXCL12, DDAH1, DISC1, DNER, DUSP10, ENAH, EPB41L3, FAM13A, FAM234B, GALNTL6, IGFBP7, IPMK, KIAA0040, KITLG, KSR2, LRATD1, LRRC4C, MAGI1, MAPT, MAST4, MC4R, MELK, MEOX2, MGAT5, MGMT, MOB3B, NMBR, OTUD1, PAPPA, PLEKHG7, PLPP3, PRDM9, PRKCH, PTPN20, SDCBP, SMS, SNTG1, SPRY4, TACR3, TEC, THBS1, TMEFF2

Column: JCSM-17-e70433-s001.pdf-135-PTGFR
Genes (46): ACTL7B, ADAMTS7, ARHGEF26, BCHE, CLDN8, COL12A1, DCTN4, DLC1, DTWD2, EPB41L3, ERI2, FASLG, GABRG3, HACE1, LURAP1L, MAP1LC3B2, MAP3K7, MTARC1, NKAIN3, NR3C1, NRIP1, PAH, PIK3C3, PLA2G4A, PLEKHA6, PPP4R2, PROX1, ROCK2, RPS23, RUNX1, RYBP, SERPINI1, SLC9A9, SLITRK5, SPRY1, ST3GAL1, SYN3, TGFBR3, TLN2, TMEM131L, TRAF3, TRIM27, TRPV3, TSC22D2, USP24, VMP1

Column: JCSM-17-e70433-s001.pdf-136-MYT1L
Genes (45): ABLIM1, ACYP2, ADRA2A, ANGPT1, APCDD1, ARHGAP26, ARHGEF10, ARID1B, ATG14, ATOX1, ATP6V1C1, CKS2, DAB2, DCHS2, ECI2, EVL, FAT3, FBN1, FOXN2, FST, GPC6, HSPA6, IGSF1, ITIH5, LAMB1, MAST4, MDFIC, METTL15, MGLL, MMP3, NOD1, NOVA1, NTRK2, ODAD2, OR11H1, PDE10A, RAPGEF4, RIMS2, ROBO2, SNX7, SORCS3, SOX17, SPAG17, TDO2, TRIM61

Column: JCSM-17-e70433-s001.pdf-137-THADA
Genes (47): ABHD2, ACVR2A, BACH1, C7, CAMK1D, CDH18, CELF2, COX18, CSF1, CSNK1G3, CTNNA2, DLC1, FMNL1, GRIK4, IFNE, INTS7, KRT9, LDLR, LYZL1, MATN2, MTX2, MYOF, NBL1, NDST4, NRSN1, NSUN3, OPTC, PAH, PALMD, PAX8, PI15, PLPP3, RASSF4, RHAG, SESTD1, SLC10A6, SLC6A15, SMIM14, SNX18, SYN2, TGFBR2, THBS2, TMCC3, TPO, VTI1A, WDR11, ZNF516

Column: JCSM-17-e70433-s001.pdf-138-APBB2
Genes (45): AMOTL2, ARHGAP26, CCDC3, CDKAL1, CELA3A, CHRM3, CHST11, CNR1, COL12A1, DPP4, ERBB4, FAM110B, FBXL13, FGGY, FOLH1, FUT8, GABRR2, HECW2, KBTBD8, KCNT2, KCTD12, KLF4, LHFPL1, MAP1LC3B2, MSX1, NAV2, NBEA, NNT, OR8B12, PCNX1, PDZRN3, PRKG1, PROX1, RIPK2, SHANK2, SLC1A2, SMIM20, SNCAIP, STOX2, SYBU, TAF5L, TMEM125, UQCRFS1, USP17L30, WDR27

Column: JCSM-17-e70433-s001.pdf-139-EBF1
Genes (47): ADAMTS16, ARL4A, ASAP2, AUH, CAPN8, CCDC80, CCDC85A, CLNK, CSMD2, DMRT3, EDA2R, FGF9, GALNTL5, GLI3, GRM8, HLX, HNMT, IPO11, JAG1, KIFBP, KLF4, MED13L, MEF2C, NCOA1, NLGN1, NTMT2, PARD3, PCDH9, POLR1E, PXDN, RBFOX1, RND3, RUNX1, SARAF, SASH1, SND1, SNRNP200, SPON1, SSPN, ST3GAL6, TG, TGFB2, TMTC2, TRIB2, TTLL7, WDR75, ZSWIM2

Column: JCSM-17-e70433-s001.pdf-140-TLE4
Genes (47): ADRA1A, AFF2, AKR1C2, ANKS1B, ANXA2, ANXA3, AOX1, CADPS, CCDC146, CCDC171, CDIN1, COX18, DCLK1, DDAH1, DTX4, ELOVL5, FAM76B, FAT3, FOXD2, FOXO1, GALNT5, HDAC9, IGF2BP2, KCNAB1, KIF5B, KLF4, KLHL36, LGALS3, LITAFD, LRRC7, MYL4, NAV2, NEBL, NPAS3, OSR1, PAH, PDE8B, PRDM9, RGS6, RPS6KA3, SLC1A2, SLIT3, TCF21, TMEM17, TNS3, ZNF184, ZNF516

Column: JCSM-17-e70433-s001.pdf-141-RGMB
Genes (47): ARHGEF3, BABAM2, CAT, CDC7, COL6A3, COX7C, CRTC3, CSMD2, CTTNBP2, DLL1, ERRFI1, ETS2, FHIT, FOXL2, FRMD4A, GPCPD1, HACE1, HAO1, HTRA1, ICA1, LHFPL6, LRIG3, LYRM1, MAF, MAP2K5, MAST4, MGMT, MRPS6, MXRA5, NFIA, NKX6-1, NOCT, NOX4, NRG3, NRXN1, PARVA, PLAAT2, PLXNA4, PXDN, RAB12, RPS23, SHQ1, SPRED1, STX11, TRAM1, TRMT11, TSHZ3

Column: JCSM-17-e70433-s001.pdf-142-ACO1
Genes (47): ADCY5, ARHGEF26, ATG7, BDNF, CEBPG, COL25A1, CP, CPEB2, CTNNB1, DACH1, DARS1, EMX2, EPHA4, ERC2, FAM184A, FAM76B, GSDMC, H2BC4, HRH4, HTT, IGFBP4, ISL1, KIAA1671, KIF16B, MACC1, MACROD2, MAN1A1, MSANTD4, MYLK, NID1, NKD1, NR2F1, PDK4, PIK3CG, POU5F1B, PREP, PTPRS, RGS2, RND3, SEMA6D, SLC4A4, SNCA, SPDYE21, SUSD1, TACR1, XPNPEP1, ZSCAN9

Column: JCSM-17-e70433-s001.pdf-143-ALPK2
Genes (47): ADRA1B, AIFM1, ANO5, ARFGEF2, ASIC2, BACH2, CA3, CDK6, COL15A1, DOCK9, EBF1, EGLN3, FGF10, FNDC3B, FOXO1, FRG1, GABPA, HCAR1, HEMK2, HS2ST1, KLK2, LAMA4, LCP2, MAML2, MAN2A1, MBNL2, MYO1E, NHSL2, NUDT12, NWD2, OSGIN2, PHC2, PHLDA1, PKIA, PRKAG2, RUNX1, SCAND3, SCARA5, SFRP2, SMIM36, SSX1, TACC1, ZFP42, ZMYND11, ZNF236, ZNF516, ZNF875

Column: JCSM-17-e70433-s001.pdf-144-ARHGAP6
Genes (47): ADH6, ALPK1, ANXA1, AZIN2, B3GAT1, CDH20, CENPP, CNTNAP2, CTTNBP2, DKK1, DNM3, DSPP, EFNB2, EPHA7, FBLN1, GADD45G, GALC, GNAI1, GNG12, IDO2, LEKR1, LMNTD1, LNX1, LY86, MDFIC, MTNR1A, NPHP4, NSUN3, OTOL1, PLCH1, PSD3, RAMP3, RSPO3, SFRP1, SGSM1, SIL1, SIRPA, SLC9A9, SPMIP7, SPRY1, SYT4, TBXAS1, TENM2, TET2, TNP1, ZEB2, ZMAT4

Column: JCSM-17-e70433-s001.pdf-145-ANGPT1
Genes (47): AMPD3, ATP10A, BCKDHB, BEX4, CAMK1D, CCL20, CELF2, CIBAR1, CLSTN3, CMIP, CPM, CSMD1, CSRNP3, CWC22, CXCR4, DENND2A, DIP2C, DMRT2, FAM184A, FHIT, GAREM1, GCH1, GLI2, HTR1B, ITGB5, LMO4, LRRC4C, LRRC8B, MYC, NEO1, NOVA1, PACRG, PDZD2, PIK3C3, PTCHD4, PTPRN2, SLC1A3, SLC35F1, TMEFF2, TMEM132D, TSPAN18, UBE2V2, VMP1, VTI1A, WARS2, ZNF184, ZNF281

Column: JCSM-17-e70433-s001.pdf-146-STC1
Genes (46): ARMC2, ARPP21, ASTN2, BBOX1, BMP5, CD83, CDH9, CDKN2B, COL1A2, DLGAP2, DRAM1, EFNA5, GAS1, GASK1B, ITGBL1, JADE1, LDB2, LHFPL2, LHFPL6, LMO4, LSAMP, MME, NAB1, NT5C2, NTRK2, PARD3, PAX8, PCSK5, PDGFC, PHLDA1, PRLR, RAP1GAP2, RCAN1, SARAF, SH3D19, SLC30A1, TBL1XR1, TIPARP, TMEM132C, TMPO, TNS1, UAP1, USP25, VIT, XKR9, ZNF365

Column: JCSM-17-e70433-s001.pdf-147-SNTB1
Genes (47): ACOT7, ADAMTSL1, ADGRL2, AKAP19, AOAH, BMPER, BTBD3, CASP4, CCL3L3, COBL, CRBN, CUBN, DDAH1, DMRTA1, E2F6, FAM114A1, FGF9, G6PC1, GLYATL2, GUCY2F, HSD11B1, IL16, KCNE4, KCNIP3, LMX1A, MAP2K6, MGST3, NXPH2, OR4N4, PALM2AKAP2, PAPPA, PDCD1, PHLPP1, REELD1, RNLS, ROPN1L, S1PR1, SRGAP1, THADA, TPK1, TRAF1, WDFY3, WDR25, WDR49, WDR64, ZEB2, ZNF22

Column: JCSM-17-e70433-s001.pdf-148-NIPAL1
Genes (46): ADAMTS6, ANK2, ARGLU1, BRAT1, BZW1, CADM1, CCDC150, CD180, COBL, DDX1, EPHA7, ETV5, FBXO47, FSIP1, GPR148, HMCES, HTT, ITGB8, KCNAB2, KIF2B, LAMA2, LONRF1, LRMDA, MARCHF10, MMP2, PAPPA, PCP4, PDE4D, PRKCA, RAPGEF4, RASSF9, RNF144B, RYK, SEC16B, SEMA3C, SLC45A1, SNRPB, SPTBN1, STAT5A, TACC1, TMEFF2, TMEM132B, TMSB4X, TRIM6, TRIQK, ZEB2

Column: JCSM-17-e70433-s001.pdf-149-VWC2
Genes (47): ACSS3, APLN, ARFGEF1, BARX2, BBS9, BDKRB2, BMAL1, C2CD2, CAV1, CHST1, EFNA5, FAM110B, FOXP2, GRAP2, HECW1, KBTBD8, KCNH8, KCTD12, LDB2, LMO4, MAFB, MATN2, MED13L, MSN, MTHFD1L, MYOF, MYRIP, NAV3, PDK4, PI15, PLA2G4A, RBPJ, RERG, RUNX1, RXFP2, SCAF11, SCN5A, SEMA3A, SLC22A23, SLC9A9, TBC1D1, TMEM212, TNS3, TRPS1, TTC6, UBE2V2, ZSWIM6

Column: JCSM-17-e70433-s001.pdf-150-RIOK2
Genes (47): ALK, ANAPC1, ARGLU1, BABAM2, BCL11B, C4orf33, CHRM3, CUBN, DHX8, DKK2, GALNT10, HNMT, IL16, KLF12, LCE3A, LDB2, MECOM, MPC2, NAP1L1, NCAPG2, NFE2L3, NOVA1, NTAQ1, OSTF1, PENK, PHLPP1, PIK3R1, PKP1, PLEKHG1, PRKN, RASSF8, RIOK2, RND3, S100A10, SLC24A2, SPOCK3, SPP1, SYNE2, TACC1, THSD7A, TMEM200A, TNFSF4, TRIM27, TRRAP, TSC22D2, UXS1, ZMAT4

Column: JCSM-17-e70433-s001.pdf-151-RIPOR2
Genes (33): ABL1, ADAM9, AGMO, ARHGAP20, ARHGAP26, ATP10A, CD36, CFAP20DC, DPP4, DSE, EDEM2, EPB41L3, EYA2, FMO3, FOXD2, GNAQ, HILPDA, HMGN4, KCND2, KIF6, LRRC31, MAML2, MYO3B, NRXN3, NTN1, PANX1, PARP10, PIK3R1, PROX1, ST3GAL6, STK39, TXNL1, ZNF875
